Paper: PMC11842432
Gene lists read by software from the paper's tables and supplementary files (Rummagene). Names were converted to human gene symbols, whatever the organism studied; row order is not kept.

Column: 11010_2024_5059_MOESM1_ESM.docx-0-Primer
Genes (5): PRNP RAB31 SMPD3 TSG101 VPS25
